Paper: PMC5947852
Gene lists read by software from the paper's tables and supplementary files (Rummagene). Names were converted to human gene symbols, whatever the organism studied; row order is not kept.

Column: v1.xml-Table_2-GeneSymbol
Genes (12): HNF1B, SLC12A3, COL4A3, LMX1B, CLCN5, UMOD, GLA, SCNN1G, COL4A5, CHD7, TRPC6, COL4A4
